Gene lists read by software from the paper's tables and supplementary files (Rummagene). Names were converted to human gene symbols, whatever the organism studied; row order is not kept.

Genes (19): AIRE, APOE, CD14, CD163, CD34, CD4, CD68, CD8A, CEACAM8, CIITA, CLEC4A, IL3RA, IL7R, ITGAE, KIT, MRC1, NCAM1, PECAM1, SIGLEC1
Column: DataSheet1.pdf-11-Reagent

Paper: PMC12162286
